Gene lists read by software from the paper's tables and supplementary files (Rummagene). Names were converted to human gene symbols, whatever the organism studied; row order is not kept.

Genes (1559): A1BG, AAGAB, AAMP, AASDH, AASDHPPT, AATF, ABCB4, ABCB7, ABCE1, ABHD13, ABLIM1, ABRACL, ABT1, ACADVL, ACAP2, ACAT2, ACBD3, ACIN1, ACOT13, ACSL3, ACSM3, ACSS1, ACTB, ACTG1, ACTN4, ACTR6, ADAM28, ADAMTS6, ADGRE5, ADK, ADPGK, AFF3, AFF4, AGO2, AHCY, AHSA1, AKAP10, AKAP17A, AKAP8L, AKAP9, AKIRIN2, AKR1A1, AKR7A2, ALKBH5, ALOX5, ALOX5AP, AMD1, AMFR, AMZ2, ANAPC1, ANAPC10, ANKRD10, ANKRD13A, ANKRD39, ANKRD44, ANKRD49, ANXA2R, AP2B1, AP5M1, APEX2, APH1B, APLP2, APOL3, APP, ARAP2, ARB2A, AREG, ARHGAP4, ARHGAP9, ARHGEF1, ARHGEF2, ARHGEF9, ARID1A, ARL11, ARL14EP, ARL16, ARL2BP, ARL4A, ARL4C, ARL5A, ARL6IP1, ARL6IP5, ARL8B, ARMC1, ARMC7, ARMCX3, ARPC5L, ARRDC1, ARRDC2, ARRDC3, ASCC1, ASH1L, ATF1, ATF7IP, ATG101, ATG3, ATIC, ATOSA, ATP10D, ATP1B3, ATP2A3, ATP2B1, ATP6V0E2, ATP6V1C1, ATP6V1H, ATXN2, AURKAIP1, AUTS2, B2M, B3GAT3, B4GALT1, B9D2, BACC1, BACE2, BACH2, BAG5, BANK1, BANP, BAX, BAZ1B, BAZ2A, BCAS2, BCCIP, BCKDK, BCL10, BCL2A1, BCL7A, BDP1, BECN1, BET1, BEX2, BIRC3, BKGD, BLNK, BMS1, BORCS5, BPTF, BRD4, BRIX1, BRMS1, BROX, BTG1, BTG2, BTG3, BTK, C12orf42, C12orf75, C15orf40, C18orf32, C19orf25, C1orf162, C22orf39, C2orf69, C5orf15, C8orf33, CA11, CA2, CACYBP, CALM1, CALM3, CAMK2D, CAMK2G, CAND1, CARD16, CARD8, CARHSP1, CASP3, CASP8AP2, CBLL1, CBR1, CBX5, CCDC12, CCDC167, CCDC174, CCDC28A, CCDC47, CCDC50, CCDC57, CCDC69, CCDC90B, CCDC91, CCNK, CCNL1, CCNT2, CCR7, CD180, CD19, CD1C, CD200, CD2AP, CD2BP2, CD44, CD46, CD52, CD55, CD59, CD69, CD70, CD72, CD74, CD82, CD83, CD99, CDC42EP3, CDC42SE2, CDC5L, CDC73, CDCA7L, CDK12, CDK2AP2, CDK4, CDK6, CDKN1B, CDKN2AIP, CDKN2D, CEBPB, CEBPG, CEBPZ, CEP350, CEPT1, CERT1, CETN2, CFAP20, CFDP1, CFLAR, CHCHD5, CHD2, CHD4, CHERP, CHI3L2, CHMP1B, CHMP7, CHORDC1, CHURC1, CIITA, CIMAP1B, CISD1, CISD2, CITED2, CKS1B, CKS2, CLASRP, CLDND1, CLEC2B, CLEC2D, CLIC4, CLINT1, CLK3, CLK4, CLOCK, CLPTM1L, CLTA, CLTC, CMC1, CMC2, CMSS1, CNFN, CNIH1, CNN2, CNOT6L, CNR2, COA1, COA5, COA6, COG2, COIL, COMMD5, COPA, COPS3, COPS8, COQ7, CORO1B, COTL1, COX17, CPEB4, CPNE5, CREBRF, CRELD2, CREM, CRIP1, CRLF3, CRTAP, CRYL1, CSNK1A1, CTBS, CTCF, CTDSP2, CTNNB1, CTSB, CTSZ, CUL3, CUX1, CWC25, CXorf38, CYB561A3, CYB5A, CYB5B, CYB5R3, CYB5R4, CYCS, CYLD, CYP20A1, CYTH1, CYTH2, DAP, DBI, DBP, DCAF11, DCAF13, DCUN1D5, DCXR, DDIT3, DDRGK1, DDT, DDX17, DDX18, DDX19B, DDX24, DDX27, DDX3X, DDX3Y, DDX41, DDX42, DDX46, DDX59, DEF6, DENND1C, DENND2D, DERL3, DESI2, DGCR6L, DGKD, DHX9, DIP2B, DLD, DLG1, DMTF1, DNAAF2, DNAJA1, DNAJA3, DNAJB1, DNAJB2, DNAJB4, DNAJC10, DNAJC2, DNAJC21, DNAJC3, DNAJC30, DNAJC9, DNASE2, DNM2, DNMT1, DNPEP, DNPH1, DNTTIP1, DNTTIP2, DOK1, DOP1B, DPH3, DPM3, DSE, DSTN, DTD1, DTWD1, DUSP11, DUSP2, DUSP22, DUSP6, DYNC1I2, DYNC2I2, DYNLL1, DYNLL2, DYNLRB1, E2F4, E4F1, EAF2, EAPP, EBAG9, EBF1, EBP, ECHS1, EDEM1, EED, EEIG1, EFR3A, EGR1, EHD1, EHMT2, EIF1, EIF1B, EIF2B5, EIF4A3, EIF4EBP1, EIF4G3, EIF5A, EIF5B, EIF6, ELF2, ELP2, ELP5, EMC3, EMC6, EMG1, EMP3, ENDOV, EPB41L2, EPS15, EPSTI1, ERAP2, ERCC1, ERI3, ERLEC1, ERO1B, ESD, ESYT1, ETHE1, ETNK1, EVL, EWSR1, EXOC7, EZR, FAABTP, FABP5, FAM111A, FAM120AOS, FAM162A, FAM174C, FAM177A1, FAM177B, FAM217B, FAM3C, FAM76A, FAM76B, FANCF, FASTK, FBXL15, FBXL3, FBXO21, FBXO25, FBXO28, FBXW11, FBXW7, FCER2, FCHO1, FCMR, FCRL2, FCRLA, FGD2, FH, FIP1L1, FKBP15, FKBP3, FKBP4, FLAD1, FNBP4, FOS, FOSB, FOXJ3, FPGS, FRG1, FRYL, FSAF1, FTH1, FTL, FUBP1, FYRD1, FYTTD1, GADD45B, GAPDH, GCC2, GCNT2, GFER, GGA1, GGNBP2, GGPS1, GINM1, GLB1, GLS, GLUD1, GLYR1, GMCL1, GMFG, GNA13, GNAS, GNB1, GNG2, GNL1, GNL2, GNPTG, GOLGA8B, GOLT1B, GORASP2, GOSR1, GOT1, GOT2, GPALPP1, GPATCH8, GPBP1, GPBP1L1, GPCPD1, GPI, GPN3, GPR137, GPR18, GPR183, GPR65, GPX4, GRHPR, GRK6, GRSF1, GRWD1, GSAP, GSKIP, GSTP1, GTF2B, GTF2F1, GTF2F2, GTF3C5, GUCD1, GYPC, H1-10, H1-2, H1-3, H2AC6, H2AJ, H2AZ1, H3-3B, HARS1, HBS1L, HCFC1R1, HDAC1, HDAC7, HEBP1, HEBP2, HECTD1, HELB, HELZ, HERC1, HERC2, HERC4, HERPUD1, HES1, HEXIM1, HIBADH, HIBCH, HIF1A, HINT1, HIP1R, HK1, HLA-B, HLA-C, HLA-DQA2, HLA-DQB1, HLA-F, HM13, HMBOX1, HMCES, HMGB2, HMGN3, HMGN4, HNRNPDL, HNRNPH2, HNRNPU, HOPX, HP1BP3, HPCAL1, HPS1, HSD17B12, HSD17B4, HSF1, HSP90AA1, HSP90AB1, HSP90B1, HSPA1A, HSPA1B, HSPA6, HSPB1, HSPD1, HSPE1, HSPH1, HTATIP2, HTATSF1, HVCN1, HYCC1, ICAM2, ICOSLG, ID3, IDS, IER2, IER5, IFI16, IFI30, IFITM2, IFITM3, IFNAR1, IFNAR2, IFNGR1, IFT20, IFT43, IKZF3, IL10RA, IL16, IL23A, IL27RA, IL32, IL4R, IL6ST, ILKAP, IMMT, IMPDH2, ING3, ING5, INO80E, INSIG1, INSIG2, INTS10, INTS6, IQGAP1, IRAK4, IRF2, IRF2BP2, IRF8, IRF9, ISG20, ISG20L2, IST1, ITFG1, ITFG2, ITGA4, ITGAE, ITGB3BP, ITM2C, ITPR1, IVNS1ABP, JAK3, JKAMP, JUNB, KANSL1, KAT7, KCNAB2, KCTD7, KDELR2, KGD4, KIAA0040, KIAA0586, KICS2, KIDINS220, KIF20B, KIF5B, KIF9, KLF10, KLF12, KLF2, KLHDC2, KLHL28, KLHL5, KLHL7, KMO, KMT2A, KMT2C, KRAS, KRIT1, KRTCAP2, LACTB, LACTB2, LAIR1, LAMP1, LAMP2, LAMTOR5, LARS1, LCK, LCP1, LDHA, LDHB, LENG1, LENG8, LETMD1, LGALS1, LGALS9, LGMN, LHPP, LILRB1, LIMD1, LIMS1, LLPH, LNPEP, LPAR5, LRCH3, LRP10, LRPPRC, LRRC57, LRRC59, LRRFIP2, LSM3, LST1, LTB, LTV1, LUC7L, LY86, LY9, LYN, LYPLA1, LYPLA2, LYPLAL1, LYRM1, LYRM2, LYRM4, LYRM7, LYRM9, MACF1, MACROH2A1, MAD1L1, MAD2L2, MAGEF1, MAGOHB, MANBA, MANF, MAP1LC3B, MAP2K3, MAP2K7, MAP3K1, MAP3K11, MAP3K13, MAP3K7, MAP4, MAP4K1, MAPK1, MAPK1IP1L, MARCKS, MARCKSL1, MAX, MCM3, MCM5, MCPH1, MCTP2, MECP2, MED17, MED19, MED21, MED28, MED30, MED31, MED4, MED7, MEF2A, METAP1D, METTL17, METTL21A, MFN1, MFNG, MGAT5, MGME1, MIA3, MICAL3, MICU1, MIDEAS, MIDN, MIMS1, MIOS, MIX23, MKKS, MKLN1, MLF2, MLLT6, MOAP1, MOB3A, MOB4, MORC3, MORN2, MPC1, MPC2, MPHOSPH10, MPRIP, MPV17L2, MRFAP1L1, MRPL2, MRPL30, MRPL34, MRPL39, MRPL44, MRPL45, MRPL49, MRPL50, MRPL55, MRPS16, MRPS18A, MRPS21, MRPS31, MRPS5, MRTO4, MS4A1, MS4A7, MSH3, MT-CYB, MT-ND2, MT-ND3, MTERF4, MTHFD2L, MTMR4, MTMR6, MXD1, MYCBP, MYDGF, MYG1, MYH9, MYL12A, MYL6, MYL6B, MYO1F, MZB1, MZT1, NAA30, NAAA, NABP1, NADSYN1, NAMPT, NANS, NAPA, NARF, NBAS, NCOA4, NCOR2, NCSTN, NDE1, NDUFA10, NDUFA6, NDUFAF4, NDUFB2, NDUFB6, NDUFC2, NDUFS5, NECAP1, NEDD1, NEDD9, NELFCD, NELFE, NEU1, NFAT5, NFATC1, NFATC2IP, NFE2L2, NFKB1, NFKBID, NFKBIE, NFKBIZ, NFYC, NGLY1, NIPA2, NIPSNAP3A, NKAP, NLRP1, NME1, NOB1, NOC3L, NOL8, NOLC1, NOP10, NOPCHAP1, NOTCH2, NPEPPS, NPRL2, NRBF2, NRDC, NSD1, NSFL1C, NT5C3A, NT5E, NTAN1, NUCB2, NUDCD3, NUDT2, NUFIP2, NUP160, NUP214, NUP37, NUP54, NUP58, NUP88, NUP98, NXT1, OARD1, OAT, OCEL1, ODF2L, ORAI1, ORAI3, ORMDL3, OSBPL10, OSBPL8, OSBPL9, OSER1, OSTF1, OSTM1, OXR1, P2RY10, P2RY14, P2RY8, P4HA1, PABIR1, PAF1, PAFAH1B1, PAFAH1B3, PAICS, PARL, PARN, PARP14, PARP8, PARVB, PARVG, PATL2, PAWR, PAX5, PBXIP1, PCBD1, PCDH9, PCGF5, PCIF1, PCK2, PCSK7, PDCD4, PDCD6IP, PDE4B, PDRG1, PDXDC1, PEA15, PECAM1, PEPD, PFKL, PFN1, PGGT1B, PGLS, PHACTR1, PHACTR4, PHF20L1, PHF3, PHF5A, PHF6, PHKB, PHTF2, PHYKPL, PIAS1, PICALM, PIGBOS1, PIGC, PIK3C3, PIM2, PIP4K2A, PIP5K1A, PITHD1, PLAGL1, PLD4, PLEKHA1, PLEKHJ1, PLIN2, PLP2, PLSCR1, PMPCB, PNKP, PNO1, PNOC, PNP, PNRC1, PNRC2, POLDIP3, POLE3, POLE4, POLK, POLM, POLR1H, POLR2A, POLR2M, POLR3K, POMP, POU2AF1, POU2F2, PPA1, PPID, PPIH, PPIL3, PPIP5K2, PPM1B, PPP1CB, PPP1R15A, PPP1R15B, PPP1R21, PPP1R35, PPP1R3E, PPP1R7, PPP2R5C, PPP2R5E, PPP3CA, PPWD1, PRDM2, PRDX1, PRDX3, PRDX5, PREPL, PRKAA1, PRKAG1, PRKAG2, PRKRIP1, PRMT2, PRMT9, PRPF18, PRPF40A, PRPF8, PRR7, PSAP, PSD4, PSMB1, PSMD1, PSMD8, PSME3, PSME4, PTAR1, PTCD3, PTDSS1, PTEN, PTGES3, PTK2B, PTMA, PTP4A1, PTPMT1, PTPN22, PTPRN2, PUF60, PUM1, PUM3, PURA, PWP1, PXK, PYCR2, QDPR, RAB11B, RAB18, RAB21, RAB22A, RAB28, RAB30, RAB3GAP1, RAB3GAP2, RAB5A, RAB5B, RAB8A, RABEP1, RAD23A, RAD51C, RAD9A, RALB, RANBP2, RANGRF, RAP1GDS1, RAP2C, RASAL3, RASGEF1B, RASGRP3, RASSF7, RB1CC1, RBBP6, RBL2, RBM17, RBM26, RBM42, RBM48, RBM5, RBM7, RBMX2, RCC1, RECQL, RELB, REV3L, REXO2, RFC4, RFK, RFTN1, RGS1, RGS19, RHOB, RHOF, RHOQ, RHOT2, RIC1, RIC3, RIC8A, RIF1, RILPL2, RIT1, RNASEK, RNF11, RNF113A, RNF114, RNF125, RNF138, RNF14, RNF141, RNF168, RNF19A, RNF4, RNF44, RNGTT, ROCK1, RP9, RPA3, RPL10, RPL12, RPL13, RPL18A, RPL8, RPP21, RPP38, RPRD1B, RPS19, RPS26, RPS27L, RPS6, RPS6KB1, RRAGA, RRAS2, RRP7A, RRP8, RSBN1, RSL1D1, RSL24D1, RSRC1, RSRP1, RTN4, RUVBL1, RWDD4, RXRB, RYBP, S100A10, S100A11, S1PR1, SAAL1, SAFB2, SAMD8, SAP30BP, SAR1A, SART1, SAT2, SBNO1, SCAF4, SCAND1, SCIMP, SCPEP1, SDF2, SDF4, SDHA, SDHB, SDHC, SDR39U1, SEC13, SEC22B, SEC23A, SECISBP2, SECISBP2L, SEMA4B, SEPHS2, SERP1, SERPINB9, SERTAD2, SESN3, SETD5, SETDB2, SETX, SF3B4, SF3B5, SFSWAP, SFT2D1, SFT2D2, SH2D3A, SH2D3C, SH3BP1, SH3GLB1, SH3YL1, SHARPIN, SHMT2, SHOC2, SIN3A, SIPA1L1, SIPA1L3, SIRT7, SIT1, SKIC3, SKIC8, SLAMF6, SLBP, SLC25A26, SLC25A3, SLC25A36, SLC25A38, SLC25A4, SLC25A45, SLC25A5, SLC2A1, SLC2A11, SLC2A3, SLC30A9, SLC35A4, SLC35H1, SLC38A2, SLC3A2, SLC44A2, SLC4A7, SLC50A1, SLC7A6OS, SLC7A7, SLU7, SLX9, SMARCA2, SMARCC1, SMC5, SMG1, SMIM15, SMNDC1, SMPD4, SMS, SMU1, SNAPC3, SNAPC5, SND1, SNN, SNRPA, SNX20, SNX22, SNX4, SNX9, SOD1, SOD2, SORD, SOX4, SP1, SP140, SP140L, SP3, SPG7, SPIB, SPOP, SPOPL, SPRY1, SPRYD7, SPSB3, SPTAN1, SQSTM1, SRA1, SRPK1, SRPK2, SRPRA, SRRM1, SRRM2, SRSF11, SRSF7, SS18, SSBP1, SSH2, SSR1, SSRP1, ST13, ST6GAL1, ST6GALNAC4, ST8SIA4, STAG1, STAG3, STAP1, STARD3NL, STAT1, STIM2, STIP1, STK17A, STMN1, STRADA, STT3A, STX16, STX4, STX7, STXBP2, SUB1, SUCLG1, SUMF2, SUN2, SUPT16H, SUPT20H, SUPT4H1, SVBP, SYAP1, SYMPK, SYNE1, SYNE2, SYNRG, SYS1, SZRD1, TAF11, TAF1D, TAF3, TAF4B, TAF9, TARS3, TATDN3, TBC1D1, TBC1D15, TBC1D22A, TBC1D5, TBCC, TBPL1, TCEA2, TCEAL4, TCERG1, TCIRG1, TCL1A, TCOF1, TCTN1, TCTN3, TDG, TECR, TES, TEX264, TFDP2, TGFB1, TGIF1, TGS1, THAP2, THEMIS2, THOC3, THUMPD1, TIA1, TIMM13, TIMM22, TIPIN, TIPRL, TLE4, TM2D1, TM2D3, TM9SF3, TMA16, TMBIM1, TMC8, TMED10, TMED8, TMEM101, TMEM106C, TMEM107, TMEM123, TMEM126B, TMEM138, TMEM192, TMEM205, TMEM208, TMEM216, TMEM242, TMEM248, TMEM259, TMEM263, TMEM38B, TMEM41A, TMEM41B, TMEM50B, TMEM63A, TMEM70, TMEM80, TMEM87A, TMF1, TMOD3, TMPO, TMT1A, TMX1, TMX4, TNF, TNFRSF13B, TNFRSF17, TNIP2, TNKS, TOB2, TOMM5, TOP2B, TOPORS, TOR1AIP1, TOR3A, TOX4, TP53I13, TPGS2, TPM4, TPP1, TPT1, TRA2A, TRABD, TRAF3, TRAF5, TRAPPC10, TRAPPC2, TRAPPC2L, TRIAP1, TRIM22, TRIM26, TRIM28, TRIM33, TRIM4, TRIM8, TRMT10B, TRMT13, TRNAU1AP, TRPM7, TRPT1, TRUB1, TSC22D4, TSEN2, TSEN34, TSG101, TSPAN13, TSPYL1, TTC17, TUBA1A, TUBA1B, TUBA1C, TUBA4A, TUBB4B, TUBGCP2, TWF1, TXLNG, TXN, TXNDC11, TXNDC15, TXNDC17, TXNIP, TYW3, U2SURP, UBA5, UBA6, UBAP2L, UBB, UBC, UBE2D1, UBE2V2, UBE2Z, UBE4B, UBL7, UBQLN1, UBTF, UCP2, UFL1, UFM1, UFSP2, UIMC1, UNC13D, UNC93B1, UQCC3, UQCC5, UQCRC1, UQCRC2, UQCRFS1, UQCRQ, URM1, USP1, USP10, USP3, USP34, USP48, USP6NL, UTP18, UTP23, UTP3, UTP6, UTRN, UVRAG, VAMP5, VASP, VCPKMT, VDAC1, VEZF1, VGLL4, VIM, VMA12, VMA21, VOPP1, VPREB3, VPS13C, VPS26A, VPS33A, VPS36, VPS37B, VPS4A, VPS4B, VPS51, WBP4, WDFY2, WDFY4, WDR1, WDR45, WDR45B, WDR46, WDR59, WDR70, WDR74, WDR77, WDR82, WHAMM, WNK1, XAB2, XAF1, XBP1, XPA, XPC, XPNPEP1, XPO1, XRRA1, XTBD1, YAF2, YBX3, YEATS4, YPEL2, YPEL5, ZBED5, ZBTB10, ZBTB35, ZBTB38, ZBTB43, ZBTB7A, ZC3H12A, ZC3H13, ZC3HAV1, ZCCHC8, ZCRB1, ZDHHC12, ZDHHC6, ZEB2, ZFP36, ZFR, ZKSCAN1, ZNF107, ZNF146, ZNF148, ZNF207, ZNF224, ZNF24, ZNF267, ZNF273, ZNF281, ZNF326, ZNF331, ZNF350, ZNF430, ZNF439, ZNF493, ZNF529, ZNF639, ZNF652, ZNF680, ZNF706, ZNF721, ZNF736, ZNF791, ZNF800, ZNF821, ZNF830, ZNF84, ZNF880, ZPR1, ZRSR2, ZSCAN18, ZSWIM7
Column: DataSheet_1.csv--Supplementary_Table_1_DEGs_-_BC_MARCH3
Caption: newly identified B cell subpopulations showed a large number of differentially expressed genes (DEGs) (**Supplementary Tables 1**)  Click here for additional data file

Genes (52): AATF, ACIN1, ACSL3, ATIC, ATP2A3, AUTS2, BEX2, C2orf69, CCNT2, CDK6, CIMAP1B, CLASRP, DESI2, FAM111A, GFER, GPBP1L1, HTATSF1, IL6ST, KCNAB2, KLHL28, LRCH3, LST1, MCPH1, MPHOSPH10, NBAS, NRDC, NUDCD3, NUP214, OSTM1, POLDIP3, PPID, PSD4, PURA, RBM42, RNGTT, SEMA4B, SFSWAP, SNX9, SPOPL, ST6GALNAC4, STX16, THAP2, TMEM38B, UIMC1, VMA12, WDFY2, YAF2, ZBED5, ZCCHC8, ZNF107, ZNF267, ZNF326
Column: DataSheet_4.csv--Unnamed_2
Caption: the 3 subpopulations were examined and 53 of these were found (Figure 3B and **Supplementary Table 4**)  Click here for additional data file

Genes (1731): AAGAB, AAMP, AATF, ABCB4, ABCB7, ABCE1, ABHD13, ABI1, ABLIM1, ABT1, ABTB1, ACADM, ACADVL, ACAP1, ACAP2, ACAT1, ACAT2, ACIN1, ACO2, ACOT8, ACSL3, ACSM3, ACTB, ACTG1, ACTL6A, ACTN4, ACTR2, ADAM19, ADAR, ADD1, ADD3, ADISSP, ADK, ADPRM, ADPRS, AEBP2, AFF3, AFF4, AGO2, AGPAT2, AHCY, AHNAK, AHSA1, AIM2, AK3, AKAP13, AKAP17A, AKAP8L, AKAP9, AKIRIN2, ALDH9A1, ALKBH5, ALKBH8, ALOX5, AMZ2, ANAPC1, ANAPC10, ANAPC11, ANKH, ANKRA2, ANKRD10, ANKRD13A, ANKRD39, ANKRD44, ANTKMT, ANXA2, ANXA2R, ANXA4, ANXA7, AP1G2, AP1M1, AP1S1, AP1S2, AP2B1, APBA3, APBB1IP, APEX1, APH1B, APOBEC3C, ARB2A, AREG, ARF3, ARFGEF1, ARHGAP1, ARHGAP15, ARHGAP25, ARHGAP30, ARHGAP4, ARHGEF2, ARHGEF3, ARID1A, ARID5B, ARL11, ARL14EP, ARL16, ARL2BP, ARL4A, ARL4C, ARL6IP1, ARL6IP5, ARL8B, ARMC1, ARMC8, ARMCX3, ARRDC1, ASB8, ASCC1, ASCC2, ASF1A, ASH1L, ASMTL, ASXL1, ATF4, ATF5, ATF6B, ATF7IP, ATF7IP2, ATG16L2, ATG3, ATG5, ATIC, ATM, ATOSA, ATP13A1, ATP2A3, ATP2B1, ATP6V0B, ATP6V1C1, ATP6V1E1, ATPAF2, AUP1, AUTS2, AVL9, B2M, B3GAT3, B4GALT1, B9D2, BAG2, BAG5, BANK1, BANP, BATF, BAZ1A, BAZ1B, BAZ2A, BCAP29, BCAS2, BCCIP, BCKDK, BCL10, BCL11A, BCL2A1, BCL2L13, BCL3, BCL7B, BDH2, BDP1, BET1, BEX2, BFAR, BIN2, BIRC2, BIRC6, BLVRB, BMS1, BNIP2, BOLA3, BORCS5, BORCS6, BORCS7, BPNT1, BRAF, BRD2, BRD7, BRIX1, BRMS1, BSDC1, BTG1, BTG3, BTLA, BTN3A1, BTN3A2, BUB3, BZW1, C12orf57, C19orf25, C1GALT1, C1orf122, C1orf162, C1orf35, C22orf39, C2orf69, C3orf38, C5orf24, C6orf62, CA2, CABIN1, CACYBP, CALM1, CAMK1D, CAMLG, CAMTA1, CAND1, CANX, CAP1, CAPN12, CARD16, CARD8, CASP2, CASP3, CASP6, CASP8, CASP8AP2, CAST, CBL, CBR1, CBX1, CCAR1, CCDC124, CCDC174, CCDC186, CCDC28A, CCDC47, CCDC50, CCDC57, CCDC69, CCDC88B, CCNH, CCNK, CCNL1, CCNT2, CCR6, CCR7, CCT6A, CCT7, CCT8, CD164, CD180, CD19, CD22, CD24, CD27, CD2BP2, CD44, CD46, CD68, CD69, CD70, CD79A, CD79B, CD82, CD84, CD99, CDC37, CDC42EP3, CDC5L, CDC73, CDK10, CDK11B, CDK12, CDK13, CDK4, CDK6, CDK9, CDKN2AIP, CDKN2D, CDPF1, CDS2, CDV3, CEBPB, CENPH, CENPM, CEP350, CES2, CETN2, CFAP20, CFAP410, CFAP97, CFLAR, CHCHD1, CHD2, CHD6, CHD7, CHD9, CHERP, CHI3L2, CHMP1B, CHMP4A, CHMP7, CHTF8, CHTOP, CIAO2A, CIAO3, CIITA, CIMAP1B, CISD2, CITED2, CKLF, CLASRP, CLDND1, CLEC2D, CLINT1, CLTA, CLTB, CLTC, CMC2, CMPK1, CNN2, CNOT8, CNPPD1, CNR2, CNTRL, COA1, COA5, COA6, COBLL1, COCH, COG2, COIL, COMMD5, COMMD8, COPS3, COPS8, CORO1B, CORO1C, COTL1, COX20, COX7C, CPNE5, CPSF6, CRBN, CREBZF, CRELD2, CREM, CRIP1, CRLF3, CST3, CTBP1, CTBS, CTCF, CTDSP2, CTDSPL2, CTNNB1, CTSC, CTSD, CTSH, CUEDC2, CUTC, CUX1, CWC22, CWC27, CXCR4, CXXC5, CYB561A3, CYB5A, CYB5R3, CYB5R4, CYBB, CYCS, CYP20A1, CYTH1, CYTH4, CYTIP, DAAM1, DALRD3, DAPP1, DARS1, DAZAP1, DBI, DBNL, DBP, DCAF13, DCK, DCP1A, DCP2, DCTN2, DCTN3, DCUN1D5, DCXR, DDHD1, DDIT3, DDIT4, DDRGK1, DDX17, DDX18, DDX24, DDX39A, DDX3X, DDX3Y, DEF6, DEGS1, DENND2D, DENND5B, DERA, DERL3, DESI1, DESI2, DGKD, DHPS, DHTKD1, DHX29, DHX30, DIAPH1, DIMT1, DMAP1, DNAAF2, DNAJA1, DNAJB1, DNAJB4, DNAJB6, DNAJC10, DNAJC17, DNAJC2, DNAJC4, DNAJC9, DNMT1, DNPEP, DNPH1, DNTTIP1, DNTTIP2, DOK1, DPH3, DPM1, DTD1, DTWD1, DUS2, DUSP1, DUSP11, DUSP2, DUSP22, DYM, DYNC1I2, DYNLL2, DYNLT1, E4F1, EAPP, EBAG9, EBPL, ECHS1, ECSIT, EDEM1, EED, EEIG1, EFCAB11, EFCAB14, EFR3A, EGLN1, EGR1, EIF1AY, EIF2A, EIF2B1, EIF2B5, EIF3A, EIF4A3, EIF4EBP1, EIF5B, ELF2, ELOVL5, EMB, EMC6, EMC8, EMG1, EML4, EMP3, EP300, EPRS1, EPSTI1, ERAP2, ERGIC1, ERGIC2, ERI3, ERICH1, ERP29, ESCO1, ETFA, ETHE1, ETS1, EVI2B, EVL, EXOC7, EXOG, EXOSC1, EXOSC3, EXOSC5, EZR, FABP5, FADS3, FAIM, FAM110A, FAM111A, FAM120AOS, FAM162A, FAM174C, FAM177A1, FAM177B, FAM204A, FAM217B, FAM3C, FAM76A, FARSB, FBXL3, FBXO21, FBXO25, FBXO28, FBXO4, FBXO8, FBXW11, FBXW7, FCHO1, FCRL1, FCRL2, FCRLA, FDPS, FERMT3, FGFR1OP2, FIBP, FKBP15, FKBP2, FKBP3, FLAD1, FLNA, FLOT2, FLYWCH2, FMNL1, FNBP1, FNBP4, FNIP1, FOS, FOXJ3, FOXN3, FPGS, FRA10AC1, FRG1, FUBP1, FUOM, FXYD5, FYN, FYRD1, FYTTD1, G2E3, G3BP2, GALT, GAPDH, GAPT, GARRE1, GART, GCA, GCC2, GCDH, GEMIN7, GFER, GFM1, GGA1, GINM1, GLB1, GLUD1, GLUL, GLYR1, GMCL1, GMFG, GMPPB, GNA13, GNB1, GNG2, GNL1, GNL2, GNPDA2, GNPTAB, GNPTG, GOLGA4, GOLGA8B, GOLT1B, GORASP2, GOSR1, GOSR2, GOT1, GOT2, GPALPP1, GPANK1, GPATCH4, GPBP1L1, GPCPD1, GPN3, GPR137, GPR18, GPR183, GPR65, GPX4, GRINA, GRSF1, GRWD1, GSAP, GSDMD, GSTP1, GTF2B, GTF2I, GTF3C5, GTF3C6, GUCD1, GUK1, GYPC, H2AZ1, H2BC15, H2BC21, H3-3B, HADHB, HARS1, HAX1, HCFC1R1, HCST, HDAC1, HDAC10, HDAC3, HDAC7, HDAC9, HDDC2, HDHD3, HDIP1, HEBP1, HECTD1, HELLS, HELZ, HES1, HEXA, HEXB, HEXD, HEXIM1, HGS, HHEX, HIBADH, HIBCH, HIF1A, HIF1AN, HINT1, HINT2, HINT3, HIPK2, HLA-A, HLA-B, HLA-C, HLA-DOA, HLA-DQA2, HLA-DQB1, HLA-DRA, HLA-DRB1, HLA-F, HMCES, HMG20B, HMGA1, HMGB2, HMGN3, HMGN4, HMOX1, HNRNPD, HNRNPDL, HNRNPH1, HNRNPH2, HNRNPM, HNRNPUL1, HOPX, HP1BP3, HPS1, HPS4, HSD17B11, HSD17B12, HSD17B4, HSF1, HSH2D, HSP90AA1, HSP90AB1, HSPA1A, HSPA1B, HSPA4, HSPA6, HSPA8, HSPE1, HSPH1, HTATIP2, HTATSF1, HUS1, HYCC1, HYCC2, IBTK, ID2, ID3, IER2, IFI16, IFI30, IFITM2, IFNAR1, IFNAR2, IFNGR2, IFT20, IGSF8, IK, IKBKB, IKZF1, IL10RA, IL27RA, IL2RG, IL32, IL4R, IL6ST, ILKAP, IMMT, ING1, INIP, INO80, INSIG2, INTS6, IP6K2, IRAG2, IRAK4, IRF2BP2, IRF7, ISCU, ISG15, ISG20L2, IST1, ISY1, ITGA4, ITGB1BP1, ITGB7, ITPR1, ITSN2, IVNS1ABP, JADE2, JAGN1, JAK3, JMJD1C, JUN, JUNB, KARS1, KAT6A, KCNAB2, KCNN4, KCTD5, KCTD7, KDELR1, KDM5A, KIAA0040, KIAA1143, KIDINS220, KIF20B, KIF9, KLF10, KLF12, KLF6, KLHDC2, KLHL28, KLHL7, KMO, KPNA3, KPNA6, KRAS, KRCC1, KRIT1, KRR1, KRT18, KTN1, KYNU, LACTB, LAIR1, LAMP1, LAMTOR2, LARP7, LBH, LBR, LCK, LCOR, LCP1, LDHA, LEMD2, LENG1, LENG8, LEPROT, LEPROTL1, LETMD1, LGALS1, LGMN, LILRB1, LIMS1, LITAF, LIX1L, LMAN1, LMO4, LNPEP, LPAR5, LRBA, LRCH3, LRPPRC, LRRC59, LRRFIP1, LSG1, LSM2, LSM3, LSM7, LSM8, LST1, LTB, LTV1, LUC7L2, LUC7L3, LY96, LYN, LYPLA2, LYPLAL1, LYSET, MACF1, MAD2L2, MAF1, MAGEH1, MAGOHB, MALSU1, MAML2, MAN1B1, MANF, MAP2K3, MAP3K13, MAP3K7, MAP4, MAP4K1, MAP4K4, MAPK1, MAPK6, MARCKSL1, MBD4, MCFD2, MCM3, MCM5, MCPH1, MCRS1, MCTP2, MDM4, MEA1, MECP2, MED19, MED21, MED30, MED31, MED4, MED7, METTL17, METTL21A, MFN1, MFNG, MGAT1, MGAT4A, MGAT5, MGMT, MICU1, MICU2, MIDEAS, MIDN, MIF, MIF4GD, MIIP, MIX23, MKLN1, MKNK2, MLEC, MLLT6, MNAT1, MNDA, MOB3A, MOB4, MORC3, MOSPD3, MPC2, MPEG1, MPG, MPHOSPH10, MPV17, MPV17L2, MPZL1, MR1, MRFAP1L1, MRPL18, MRPL30, MRPL39, MRPL41, MRPL44, MRPL45, MRPL47, MRPL48, MRPL49, MRPS10, MRPS11, MRPS12, MRPS23, MRPS28, MRPS31, MRPS33, MRPS5, MRPS6, MS4A7, MSL2, MSN, MT-CO1, MT-CO3, MT-CYB, MT-ND1, MT-ND2, MT-ND3, MT-ND6, MTERF4, MTHFD2L, MTHFS, MTMR4, MTMR6, MTSS1, MVB12A, MVP, MX1, MXD1, MYC, MYCBP, MYG1, MYH9, MYL12A, MYO1G, MYO9B, MZB1, MZT2A, NAA15, NAA25, NAA50, NADSYN1, NAGK, NAMPT, NANS, NARF, NARS1, NBAS, NCF4, NCK1, NCOA4, NCOR2, NCR3, NDUFA13, NDUFA6, NDUFAF1, NDUFAF2, NDUFB2, NDUFB6, NDUFV3, NEK6, NELFCD, NFAT5, NFATC1, NFATC2IP, NFATC3, NFE2L2, NFKB2, NFKBIE, NFKBIZ, NFX1, NGLY1, NHLRC3, NIF3L1, NIN, NINJ1, NIPAL3, NIPSNAP3A, NLRC5, NLRP1, NME1, NOB1, NOL8, NOLC1, NOP16, NPEPPS, NRBP1, NRDC, NSFL1C, NSMCE4A, NSUN5, NTAN1, NUB1, NUBP1, NUBP2, NUCB1, NUCLEOLIN, NUDCD3, NUFIP2, NUP107, NUP160, NUP210, NUP214, NUP58, NUP88, NUP98, NXT1, OARD1, OCEL1, OGFR, OGG1, OMA1, ORAI1, ORC4, ORMDL2, OS9, OSBPL10, OSBPL8, OSER1, OSTC, OSTF1, OSTM1, OTUD1, OXR1, P4HA1, PAF1, PAFAH1B2, PAFAH1B3, PAICS, PAN3, PANK2, PARL, PARN, PARP10, PARP8, PARVG, PAX5, PBXIP1, PCBP1, PCF11, PCID2, PCMT1, PDCD2, PDCD6IP, PDIA4, PDRG1, PDXDC1, PEA15, PEBP1, PEF1, PEPD, PET100, PEX1, PEX16, PFKL, PFN1, PGLS, PHACTR4, PHB1, PHC3, PHF1, PHF14, PHF21A, PHF3, PHF6, PHKB, PHTF2, PHYKPL, PI4K2A, PIAS1, PIK3AP1, PIK3C3, PIP4K2A, PIP5K1A, PJA2, PKIG, PKM, PLAAT4, PLAC8, PLAG1, PLD4, PLEKHA1, PLEKHA2, PLEKHJ1, PLGRKT, PLPP5, PLRG1, PMPCB, PNN, PNOC, PNRC2, POLD2, POLDIP3, POLM, POLR1C, POLR2D, POLR2H, POLR2L, POMP, POP5, POU2F2, PPA1, PPCS, PPDPF, PPID, PPIE, PPIG, PPIH, PPIL3, PPP1CC, PPP1R10, PPP1R12A, PPP1R15A, PPP1R15B, PPP1R7, PPP1R8, PPP2R5C, PPP2R5E, PPP3CC, PPP4R3B, PPP6R2, PPWD1, PRDM2, PRDX4, PRDX6, PRKAA1, PRKCE, PRKCSH, PRMT1, PRMT2, PRMT9, PRNP, PRPF31, PRPF38B, PRPF6, PRPF8, PRPS1, PRPS2, PRR3, PRRC2B, PSAP, PSD4, PSMB10, PSMB4, PSMC2, PSMC6, PSMD1, PSMD12, PSMD8, PSME3, PSME3IP1, PSME4, PSMG4, PSPC1, PSTPIP1, PTAR1, PTCD3, PTDSS1, PTER, PTGES3, PTK2B, PTP4A1, PTP4A2, PTPMT1, PTPN1, PTPN18, PTPN22, PTPN4, PTRHD1, PUF60, PUM1, PURA, PUS7L, PWP1, PXK, PYCR2, QDPR, QRSL1, R3HDM2, RAB11B, RAB1B, RAB21, RAB28, RAB30, RAB37, RAB3GAP2, RAB5A, RAB5B, RABEP1, RABEP2, RABGAP1L, RABGGTB, RAC1, RAD23A, RAD51C, RANBP2, RANGRF, RAP1B, RAP1GDS1, RAP2C, RASAL3, RASGEF1B, RASGRP2, RASSF5, RB1, RB1CC1, RBBP4, RBBP7, RBL2, RBM17, RBM22, RBM3, RBM38, RBM39, RBM4, RBM42, RBM6, RBM7, RBMX, RBPJ, RCAN3, RCC1, RCSD1, RDH14, RECQL, REL, RELB, RESF1, REXO2, RFK, RFTN1, RFXANK, RGP1, RGS1, RGS10, RHBDF2, RHEB, RHOH, RHOQ, RIC1, RICTOR, RIF1, RIGI, RILPL2, RIT1, RMND5B, RNASEK, RNF113A, RNF114, RNF125, RNF126, RNF141, RNF181, RNF2, RNF4, RNF41, RNGTT, RNPEPL1, RO60, RP9, RPF1, RPL18A, RPL7L1, RPLP0, RPLP1, RPP21, RPRD1A, RPRD2, RPS12, RPS18, RPS26, RPS27L, RPS29, RPS6KA5, RPS8, RPSA, RRAGC, RRBP1, RRP1B, RSF1, RSL24D1, RSRC1, RSRP1, RTN3, RTN4, RUNX3, RWDD1, RWDD4, S100A10, S100A11, S100A4, S100A6, S100PBP, S1PR1, SAAL1, SAFB2, SAMD4B, SAMD8, SAMM50, SAMSN1, SAP30BP, SART3, SASH3, SAT1, SCAF11, SCAMP2, SCIMP, SCNM1, SCPEP1, SCYL1, SDCBP, SDF2, SDF2L1, SDF4, SDHA, SDHAF1, SDHAF2, SDHB, SEC11C, SEC14L1, SEC22B, SEC23A, SEC61A1, SECISBP2L, SEL1L3, SEMA4B, SENP5, SENP7, SERPINI1, SERTAD1, SERTAD2, SERTAD3, SESN1, SESN3, SET, SETDB2, SETX, SF3A2, SFSWAP, SFT2D1, SH2D3C, SH3BGRL3, SH3BP1, SH3BP5, SH3GLB1, SHFL, SHISA5, SHMT2, SHOC2, SIN3A, SIPA1, SIPA1L3, SIRT7, SIT1, SIVA1, SKIC8, SLAMF6, SLBP, SLC25A11, SLC25A26, SLC25A37, SLC25A38, SLC2A1, SLC2A11, SLC30A7, SLC30A9, SLC33A1, SLC35A4, SLC35H1, SLC36A4, SLC38A2, SLC39A1, SLC39A10, SLC3A2, SLC44A2, SLC4A7, SLC50A1, SLC7A6OS, SLC7A7, SLU7, SLX9, SMAD2, SMAP1, SMARCA2, SMARCA4, SMARCC1, SMC1A, SMG1, SMIM12, SMIM14, SMPD4, SMU1, SNAP23, SNAPC5, SND1, SNN, SNRNP27, SNRNP35, SNRNP70, SNRPA, SNRPF, SNX20, SNX22, SNX27, SNX4, SNX9, SOD2, SP1, SP110, SP140, SP140L, SPCS1, SPEN, SPI1, SPIB, SPIDR, SPINT2, SPOCK2, SPOP, SPOPL, SPPL2A, SPRYD7, SPTAN1, SRFBP1, SRGN, SRI, SRPK2, SRPRA, SRPRB, SRRM2, SRSF7, SRSF8, SRSF9, SS18, SSB, SSBP4, SSPN, SSR3, ST6GAL1, ST6GALNAC4, ST8SIA4, STAG1, STARD7, STAT3, STIM1, STIM2, STIP1, STK17A, STK24, STRADA, STT3A, STX16, STX3, STXBP2, SUB1, SUCLG1, SUPT16H, SUPT20H, SURF1, SURF6, SUSD6, SVBP, SVIP, SWAP70, SYK, SYNE1, SYNE2, SYNGR2, SYS1, SYTL1, TACC1, TAF1D, TAF9, TALDO1, TANK, TAP1, TARDBP, TARS1, TARS3, TASOR, TATDN3, TBC1D10C, TBC1D15, TBC1D5, TBCB, TBCC, TBL1XR1, TBPL1, TCEA1, TCEA2, TCF4, TCIRG1, TCL1A, TCTN1, TCTN3, TDP2, TES, TEX264, TFEB, TGIF1, THAP2, THEM4, THEMIS2, THOC7, THRAP3, THYN1, TIAL1, TIFA, TIMM10, TIMM22, TIMM9, TLE3, TM2D2, TM9SF3, TMC8, TMED10, TMED4, TMED8, TMEM101, TMEM106C, TMEM109, TMEM123, TMEM126B, TMEM134, TMEM138, TMEM140, TMEM165, TMEM170A, TMEM192, TMEM208, TMEM216, TMEM218, TMEM222, TMEM242, TMEM243, TMEM248, TMEM263, TMEM38B, TMEM41A, TMEM41B, TMEM70, TMEM9B, TMOD3, TMSB10, TMSB4X, TMT1A, TMUB1, TMX3, TMX4, TNFAIP8, TNFRSF13B, TNFRSF1B, TNIP2, TNKS, TNRC6B, TOB2, TOMM5, TOP2B, TOR3A, TOX4, TPGS2, TPI1, TPM4, TPST2, TPT1, TRA2A, TRABD, TRADD, TRAF3, TRAF4, TRAP1, TRAPPC2, TRAPPC2L, TRAPPC4, TRIAP1, TRIM13, TRIM26, TRIM33, TRIM4, TRIM8, TRIP11, TRMT1, TRMT10B, TRMT13, TRMT61B, TRNAU1AP, TRPT1, TRUB1, TSC22D1, TSC22D3, TSEN2, TSEN34, TSG101, TSPAN13, TSPAN3, TSPYL1, TSPYL2, TSR3, TTC13, TTC17, TTC19, TTC32, TTC39C, TUBA1A, TUBA1C, TUBA4A, TUBGCP2, TWF1, TXN, TXNDC12, TXNDC17, TXNIP, UBA3, UBA7, UBALD2, UBB, UBE2D2, UBE2G2, UBE2J1, UBE2S, UBE2W, UBE3A, UBL3, UBL7, UBLCP1, UBTF, UCP2, UFL1, UFSP2, UGP2, UIMC1, UMAD1, UNC13D, UNC93B1, UPF3B, UQCC4, UQCR10, UQCRFS1, URM1, UROS, USP1, USP15, USP33, USP34, USP48, USP6NL, USP8, UTP23, UTP4, UTP6, UTY, UVRAG, VAMP5, VASP, VCF1, VCPKMT, VDAC1, VIM, VMA12, VMA21, VOPP1, VPS26A, VPS36, VPS37A, VPS37B, VPS41, VPS4B, VPS72, VPS8, WAS, WASF2, WBP2, WDFY2, WDFY4, WDR1, WDR11, WDR13, WDR33, WDR59, WDR6, WDR70, WDR73, WDR77, WIPF1, XAB2, XPA, XPO1, XTBD1, YAF2, YBEY, YIF1A, YIPF3, YJU2B, YME1L1, YPEL2, YTHDF2, YWHAB, ZBED5, ZBP1, ZBTB20, ZBTB35, ZBTB44, ZBTB7A, ZC3H12A, ZC3H18, ZC3H7A, ZC3H8, ZCCHC17, ZCCHC7, ZCCHC8, ZCCHC9, ZCRB1, ZFAND2B, ZFP36, ZFP36L1, ZFP36L2, ZFP62, ZFR, ZNF101, ZNF107, ZNF146, ZNF148, ZNF22, ZNF226, ZNF264, ZNF267, ZNF273, ZNF276, ZNF292, ZNF322, ZNF326, ZNF331, ZNF428, ZNF493, ZNF511, ZNF581, ZNF652, ZNF680, ZNF766, ZNF821, ZNF92, ZNG1B, ZNG1E, ZPR1, ZSWIM7
Column: DataSheet_2.csv--Supplementary_Table_2_DEGs_-_BC_B2M
Caption: Click here for additional data file

Paper: PMC8416254 (part 1 of 3)
